Paper: PMC12583478 (part 1 of 2)
Source: Rummagene, which extracts columns of genes from supplementary tables. Genes are given as human symbols even where the study used another organism, and not in the table's order.

Column: 41467_2025_64659_MOESM3_ESM.xlsx-SD2-Unnamed_10
Genes (12): ACAD10, AOPEP, BRAP, CACNA1D, CAND2, CSMD1, DPY19L4, NEBL, SMARCB1, SPRED2, TTN, ZFHX3

Column: 41467_2025_64659_MOESM3_ESM.xlsx-SD2-Unnamed_11
Genes (16): AOPEP, BAG3, CACNA1D, CAND2, CDKN1A, CSMD1, DPY19L4, NEBL, PITX2, PTPN11, SLC6A6, SPRED2, TBX3, TTN, WASHC5, ZFHX3

Column: 41467_2025_64659_MOESM3_ESM.xlsx-SD14-Unnamed_3
Genes (25): CAND2, CDKN1A, CHCHD10, CTNNA1, DERL3, DNAJC18, DPY19L4, ETV7, FKBP7, MIF, MKRN2, MKRN2OS, MMP11, MTSS1, PLEKHA3, PROB1, RAB44, RBM12B, SIL1, SMARCB1, SPATA24, SQLE, TSEN2, TXNL4B, VPREB3

Column: 41467_2025_64659_MOESM3_ESM.xlsx-SD15-Unnamed_3
Genes (9): CAND2, CDKN1A, DPY19L4, FKBP7, MATR3, MKRN2, PRKCD, RAF1, TTN

Column: 41467_2025_64659_MOESM3_ESM.xlsx-SD16-Unnamed_1
Genes (33): A3GALT2, ACTN2, CACNA1D, CAND2, CCDC141, CDKN1A, CHCHD10, CPZ, CUX2, DNAJC18, E2F6, EFCAB13, ESRP1, FN3K, GREB1L, HDGFL1, HLA-DQA1, ISOC1, MATR3, MMP11, MYL2, PITX2, PROB1, RIC8B, ROCK1, SESTD1, SLC23A1, SMARCB1, SMG6, SPATA24, TTN, UBXN7, ZFHX3

Column: 41467_2025_64659_MOESM3_ESM.xlsx-SD17-Supplementary_Data_17_Significant_genes_identified_by_Hi-C_coupled_MAGMA; 41467_2025_64659_MOESM3_ESM.xlsx-SD17-Unnamed_1
Genes (108): ACSS1, ACTL9, ACTN2, ADA2, ANKRD1, AOC1, APMAP, BHLHA9, C12orf76, C2CD4A, CACNA1D, CAND2, CAPZA2, CCDC141, CCL8, CDH23, CDKN1A, CHCHD10, CHLSN, CIDEC, CNPY2, COL19A1, COL9A1, CPNE5, CPZ, CSNK2A2, CUX2, CYLC2, CYP2W1, DERL3, DNAJC18, DPH1, DPY19L4, DRICH1, E2F6, ECSCR, EFCAB13, EGR1, ESCO1, ESRP1, ETF1, FMO1, FN3K, GAL3ST2, GAS7, GORAB, GREB1L, HBEGF, HLA-DQA1, HLA-DRB1, HLA-DRB5, HSPA9, INPP5F, ISOC1, KCTD20, KPNB1, LMBRD1, MAPK13, MATR3, MBNL1, MMP11, MMP15, MROH9, MYL2, NDUFB9, NINL, NOTCH4, NTMT2, OAS3, PAIP2, PHC2, PJVK, PLXDC2, PRDX3, PRKRA, PROB1, PRRX1, PURA, PYGB, QSOX2, RAB44, RAD54B, ROCK1, RPH3A, SCYL3, SESTD1, SLC23A1, SLC27A6, SLC2A11, SLC66A3, SLC6A6, SMARCB1, SMG6, SNRPD1, SOX4, SPATA24, SULT6B1, SYN2, TBX3, TCTN1, TIAL1, TLCD2, TMEM40, TSR1, TTN, UBE2D2, USB1, ZNF70

Column: 41467_2025_64659_MOESM3_ESM.xlsx-SD18-Unnamed_6
Genes (15): BAG3, CHCHD10, MAPKAPK5, MYL2, NDUFAF6, NEBL, PPARG, PTPN11, RAF1, SMARCB1, SPRED2, STING1, TMEM43, TTN, WASHC5

Column: 41467_2025_64659_MOESM3_ESM.xlsx-SD19-Supplementary_Data_19_Known_cardiomyopathy_genes; 41467_2025_64659_MOESM3_ESM.xlsx-SD19-Unnamed_1
Genes (108): A2ML1, ABCC9, ACADVL, ACTC1, ACTN2, AGL, AKAP9, ALMS1, ALPK3, ANKRD1, BAG3, BRAF, CACNA1C, CALR3, CASQ2, CAV3, CAVIN4, CBL, CHRM2, CPT2, CRYAB, CSRP3, CTF1, CTNNA3, DES, DNAJC19, DOLK, DSC2, DSG2, DSP, DTNA, ELAC2, EYA4, FHL2, FKRP, FKTN, FLNC, GAA, GATA4, GATA6, GATAD1, HCN4, HFE, HRAS, ILK, JPH2, JUP, KRAS, LAMA4, LDB3, LMNA, LRRC10, MAP2K1, MAP2K2, MIB1, MTO1, MYBPC3, MYH6, MYH7, MYL2, MYL3, MYLK2, MYOM1, MYOZ2, MYPN, NEBL, NEXN, NF1, NKX2-5, NPPA, NRAS, PDLIM3, PKP2, PLEKHM2, PLN, PRDM16, PRKAG2, PTPN11, RAF1, RASA1, RBM20, RIT1, RRAS, RYR2, SCN5A, SDHA, SGCD, SHOC2, SLC22A5, SOS1, SOS2, SPRED1, TBX20, TCAP, TGFB3, TMEM43, TMEM70, TMPO, TNNC1, TNNI3, TNNT2, TOR1AIP1, TPM1, TRDN, TTN, TTR, TXNRD2, VCL

Column: 41467_2025_64659_MOESM3_ESM.xlsx-SD20-Supplementary_Data_20_Cardiovascular_phenotypes_in_knockout_mice; 41467_2025_64659_MOESM3_ESM.xlsx-SD20-Unnamed_1
Genes (50): ACAD10, ALDH2, BRAP, CACNA1D, CDKN1A, CHCHD10, COL17A1, CSMD1, CTNNA1, ECSCR, ESRP1, FBP2, GEM, INPP5F, MAPK13, MATR3, MIF, MKRN2, MMP11, MTSS1, MYL2, NDUFB9, NEBL, OAS1, PAIP2, PITX2, PPARG, PRDX3, PRKCD, PRKRA, PTCH1, PTPN11, RAF1, RGS10, SLC1A4, SLC6A6, SLK, SMARCB1, SPATA24, SPRED2, SQLE, STK38, TBX3, TCTN1, TIAL1, TLR5, TTN, WASHC5, YPEL4, ZFHX3

Column: 41467_2025_64659_MOESM3_ESM.xlsx-SD21-Supplementary_Data_21_Top_two_genes_in_locus_prioritized_with_PoPs_in_Biobank_Japan
Genes (44): ACTR8, AOPEP, BNIP5, CALHM2, CAND2, CCDC141, CCDC174, CHCHD10, CPNE5, CSMD1, ENPEP, FAM177B, FBP2, GEM, GGT5, INTS8, LSM3, MCMBP, MZB1, NEURL1, OAS1, OAS3, PITX2, PLXDC2, PPIL1, PROB1, PTCH1, PTPN11, RGS10, RPL6, SELENOH, SELENOK, SFMBT1, SLC1A4, SPRED2, TBX3, TLR5, TMEM40, TMEM65, TTN, WASHC5, YPEL4, ZFHX3, ZNF169

Column: 41467_2025_64659_MOESM3_ESM.xlsx-SD21-Unnamed_1
Genes (45): ACTR8, AOPEP, BNIP5, CALHM2, CAND2, CCDC141, CCDC174, CHCHD10, CPNE5, CSMD1, ENPEP, FAM177B, FBP2, GEM, GGT5, INTS8, LSM3, MCMBP, MZB1, NEBL, NEURL1, OAS1, OAS3, PITX2, PLXDC2, PPIL1, PROB1, PTCH1, PTPN11, RGS10, RPL6, SELENOH, SELENOK, SFMBT1, SLC1A4, SPRED2, TBX3, TLR5, TMEM40, TMEM65, TTN, WASHC5, YPEL4, ZFHX3, ZNF169

Column: 41467_2025_64659_MOESM3_ESM.xlsx-SD22-Unnamed_2; 41467_2025_64659_MOESM3_ESM.xlsx-SD22-Unnamed_3
Genes (105): ACAD10, ACTR8, ALDH2, AOPEP, BAG3, BNIP5, BRAP, CACNA1D, CALHM2, CAND2, CCDC141, CCDC174, CDKN1A, CHCHD10, CPNE5, CSMD1, CTNNA1, CUX2, DERL3, DNAJC18, DPY19L4, DRICH1, ECSCR, ENPEP, ESRP1, ETV7, FAM177B, FBP2, FKBP7, GEM, GGT5, INPP5F, INTS8, KCTD20, LSM3, MAPK13, MAPKAPK5, MATR3, MCMBP, MIF, MKRN2, MKRN2OS, MMP11, MTSS1, MYL2, MZB1, NDUFAF6, NDUFB9, NEBL, NEURL1, OAS1, OAS3, PAIP2, PITX2, PJVK, PLEKHA3, PLXDC2, PPARG, PPIL1, PRDX3, PRKCD, PRKRA, PROB1, PTCH1, PTPN11, RAB44, RAD54B, RAF1, RBM12B, RGS10, RPH3A, RPL6, SELENOH, SELENOK, SESTD1, SFMBT1, SIL1, SLC1A4, SLC23A1, SLC2A11, SLC43A3, SLC6A6, SMARCB1, SPATA24, SPRED2, SQLE, STING1, STK38, TBX3, TCTN1, TIAL1, TLR5, TMEM40, TMEM43, TMEM65, TSEN2, TTN, TXNL4B, UBE2D2, VPREB3, WASHC5, YPEL4, ZFHX3, ZNF169, ZNF70

Column: 41467_2025_64659_MOESM3_ESM.xlsx-SD24-Unnamed_10
Genes (48): ABO, ASXL3, ATXN2, BAG3, BPTF, CACNA1D, CAND2, CARM1, CASZ1, CDK6, CDKN1A, CLCNKA, CYTH1, E2F6, EDNRA, EFCAB13, FAF1, FLNC, FTO, GIPR, HDGFL1, KLHL3, LHX3, LPA, LSM3, MAP3K7CL, MITF, NEDD4L, NFIA, NPC1, PAQR5, PDE3A, PHACTR1, PNMT, POM121C, PROB1, PROM1, SMARCB1, SMG6, SPATS2L, SRARP, STRN, TMEM18, TMT1A, TTN, ZFHX3, ZNF280A, ZNF397

Column: 41467_2025_64659_MOESM3_ESM.xlsx-SD24-Unnamed_11
Genes (45): ABO, ASXL3, BAG3, BPTF, CACNA1D, CAND2, CARM1, CASZ1, CDK6, CDKN1A, CDKN2B, CDKN2C, CLCNKA, E2F6, EDNRA, EFCAB13, FTO, GLCE, GTF2I, HDGFL1, IGL, IRAK1BP1, KLHL3, LHX3, LPA, MAP3K7CL, MITF, NEDD4L, NFIA, NPC1, PDE3A, PHACTR1, PITX2, PROM1, SMARCB1, SMG6, SPATA24, SPATS2L, STRN, TBX3, TMEM18, TTN, USP36, ZFHX3, ZNF397

Column: 41467_2025_64659_MOESM3_ESM.xlsx-SD27-Unnamed_1
Genes (8): CAND2, MMP11, NPC1, PROB1, SLC23A1, SMG6, STARD3, TTN

Column: 41467_2025_64659_MOESM3_ESM.xlsx-SD27-Unnamed_2
Genes (7): CAND2, MMP11, NPC1, PROB1, SMG6, STARD3, TTN

Column: 41467_2025_64659_MOESM3_ESM.xlsx-SD28-Unnamed_2; 41467_2025_64659_MOESM3_ESM.xlsx-SD28-Unnamed_3
Genes (79): ABO, AGAP5, ALDH2, ALG3, ALKAL2, ATF1, BAG3, BPTF, CASTOR2, CCDC136, CDKN2B, CELSR2, CLCNKA, CLCNKB, CRIM1, CYTH1, DDI2, DIP2B, DNAJC18, E2F6, FAM131C, FBLIM1, FBXO42, FTO, GTF2I, GTF2IRD2, GTF2IRD2B, HSPB7, IRAK1BP1, KCNK3, LMF1, LSP1, MAP3K7CL, MLF1, MLIP, MMP11, MTSS1, MYOZ1, NCF1, NOL11, NPC1, PAFAH1B1, PGAP3, PHACTR1, PNMT, POFUT4, POM121C, PPP1R1B, PPP3CB, PROB1, PROM1, PRR33, PSRC1, RAB44, RCC1L, RMC1, SEC24C, SKOR1, SLC23A1, SLC6A6, SMG6, SPATA24, SPATS2L, SPDYE12, SPDYE5, SQLE, SRSF3, STARD3, STRN, SYNPO2L, SZRD1, TAPT1, TMEM170A, TMEM263, TMEM43, TPRKB, USP36, WDR73, ZNF397

Column: 41467_2025_64659_MOESM3_ESM.xlsx-SD29-Unnamed_2; 41467_2025_64659_MOESM3_ESM.xlsx-SD29-Unnamed_3
Genes (77): AAGAB, ABO, ADCY4, ATF1, ATXN2, BAG3, BPTF, CACFD1, CAMK2G, CAND2, CARM1, CCDC136, CDKN1A, CELSR2, CFDP1, CLCNKA, CYTH1, DENND2B, DIP2B, DMPK, DNAJB2, DNAJC18, E2F6, EDNRA, EFCAB13, EPS15, ERBB2, GOLGA8Q, GTF2I, HEATR5B, HIP1R, HLA-DPA1, HSPB7, IRAK1BP1, KCNJ12, KLHL3, LIMA1, LMF1, LSP1, MLIP, MOK, NDST2, NPC1, OAS2, PACSIN2, PGAP3, PHIP, PNMT, POFUT4, PSMD2, RMC1, RNF126, RNF181, SEC24C, SIL1, SLC25A41, SLC7A7, SMARCB1, SMG6, SPATA24, SPATS2L, SPEN, SRR, STAMBP, STARD3, SURF1, SURF4, SYNPO2L, TCAP, TMEM150A, TNXB, TTN, U2AF1L4, USP36, WDR73, ZNF142, ZNF397

Column: 41467_2025_64659_MOESM3_ESM.xlsx-SD30-Unnamed_1
Genes (425): A3GALT2, AAGAB, AANAT, ABCC6, ABHD12, ABHD17C, ABO, ACBD6, ACVR2A, ADAMTSL3, AGAP5, AGER, AGPAT1, AMIGO3, ANAPC4, ANKDD1B, APEH, API5, APOC2, APOC4, APOE, ARHGEF26, ARID5B, ARIH2, ASCC3, ASH1L, ASXL3, ATF1, ATP6V1G2, ATPAF2, AXIN1, B3GNT8, BACH1, BAG3, BCL11B, BCL2, BDNF, BNIP1, BPTF, BRD8, BRWD1, BSN, C1orf185, C2, C2orf68, C2orf78, C6orf15, CACFD1, CACNA1A, CACNA1D, CADM1, CAMK2G, CAMK2N1, CAMKV, CAND2, CASZ1, CAV2, CCDC117, CCDC136, CCDC60, CCDC62, CCDC63, CCDC71, CCND1, CDC123, CDC23, CDC25C, CDHR4, CDK12, CDK6, CDKN1A, CDKN2B, CDKN2C, CELSR2, CERT1, CFDP1, CFL2, CHCHD10, CHD4, CHEK2, CHST6, CIMIP7, CISD3, CLCNKA, CMIP, CMTM2, COL4A2, COX6B1, CPA5, CPEB4, CRIM1, CRTC1, CRYBG3, CSK, CSRNP2, CTNNA3, CUX2, CYP11B2, CYTH1, DAG1, DAGLB, DCAF5, DENND10, DERL3, DHRS11, DMWD, DNAJC12, DNAJC18, DPYD, DRC3, DUSP11, DYNLT5, EBF1, ECE2, EDNRA, EFCAB13, EGFL8, EHMT2, EIF3A, ELFN1, ELL, ELOVL6, ENTPD6, EPS15, ERBB2, FADS1, FADS2, FAM13B, FAM177B, FAM180B, FBN2, FBXL20, FCRLA, FOXP1, FTO, GABRG1, GALNT16, GBA2, GDPD3, GFRA3, GHR, GID4, GINS1, GIPR, GJB7, GML, GPA33, GPR153, GPR157, GPR78, GPX1, GREB1L, GTF2I, HCFC2, HDGFL1, HEATR5B, HES3, HILPDA, HIP1, HIP1R, HLA-B, HLA-C, HLA-DQA1, HLA-DQB1, HNRNPA0, HOXA13, HOXA3, HOXA4, HPGDS, HSD17B12, HSF5, HSPB7, IGF2BP1, IGL, IHO1, IL6, ILRUN, INA, INPP5F, IP6K1, IQCH, IRAK1BP1, IREB2, ISYNA1, ITGB3, ITPR1, KCNH2, KCNK3, KCP, KCTD16, KIF20A, KIZ, KLHL3, KMT2B, KPNA2, KPNB1, KRTAP4-11, KRTAP4-9, LARP4, LETMD1, LGR4, LHX3, LIMA1, LIPA, LMF1, LMX1B, LOXL4, LPA, LPAR5, LPL, LSP1, LTN1, LTO1, MACIR, MAP3K7CL, MAP4K1, MAPK7, MARK3, MATR3, MED1, MEF2D, METTL26, MFAP4, MINK1, MITF, MLF1, MLIP, MLLT3, MLLT6, MON1A, MPPED2, MSL2, MST1, MST1R, MSTO1, MYH11, MYOT, MYOZ1, NAA60, NDST2, NDUFAF7, NEDD4L, NELFE, NHLH2, NICN1, NID2, NINL, NIPSNAP3A, NIPSNAP3B, NKX2-5, NMB, NME5, NOP2, NOTCH4, NPC1, NR3C1, NRG1, NUP98, NXPH3, OAS1, OBP2B, OR4C12, ORC4, PAIP2, PCGF2, PCGF5, PDE3A, PGAP3, PHACTR1, PHETA1, PHIP, PIH1D1, PITX2, PKD2L2, PLCG1, PNMT, POFUT4, POLK, POLR3F, POM121C, POU6F2, PPP4R1, PRH2, PRKAR2A, PRKD3, PRMT8, PROB1, PROM1, PRPF38A, PRSS8, PSMB6, PSMD7, PTPMT1, PXT1, PYGB, QPCTL, QRICH1, R3HCC1L, RAB25, RAB3B, RAB44, RBM5, RFX4, RHOA, RIC8B, RMC1, RNF11, RNF123, RNF126, RNF181, RNF182, RNF5, ROCK1, RPTOR, RSPH6A, RWDD2B, RYR1, SAMD12, SCARB1, SEC11A, SEC23B, SEC24C, SEPSECS, SEPTIN4, SFTPB, SGIP1, SHROOM3, SIL1, SKIC2, SLC23A1, SLC25A20, SLC26A8, SLC35D4, SLC4A10, SLC6A4, SLC7A1, SMARCAD1, SMARCB1, SMG6, SMIM10L1, SNRPD2, SOCS2, SOD3, SOX8, SPATA13, SPATA24, SPATS2L, SPDYE5, SPEN, SPOCK1, SRARP, SREBF2, SRR, SRSF3, SSBP4, STAG1, STING1, STRN, STXBP1, SVIL, SYNPO2L, SYT16, SYT17, TAS2R14, TAS2R19, TAS2R30, TAS2R31, TAS2R43, TCAP, TCTA, TGFBR1, TIAL1, TIPE3, TMEM106B, TMEM150A, TMEM170A, TMEM229A, TMEM263, TMPRSS12, TMT1A, TNS1, TNXB, TOMM40L, TPRKB, TRAF3, TRAIP, TTC17, TTC39A, TTN, TUT4, UBA7, UBQLN4, UPK1A, USP16, USP36, USP4, USP54, VAMP5, VPS37B, VTI1A, WDR73, WNK2, WSCD1, WWP2, XBP1, ZBTB17, ZEB2, ZFHX3, ZFTRAF1, ZKSCAN5, ZNF24, ZNF292, ZNF341, ZNF397, ZNF592, ZNF638, ZNF664, ZNF789, ZNHIT3, ZNRF3, ZPBP2, ZPR1, ZSCAN2, ZSCAN30, ZSWIM8

Column: 41467_2025_64659_MOESM3_ESM.xlsx-SD31-Supplementary_Data_31_Significant_genes_identified_by_Hi-C_coupled_MAGMA_the_cross-ancestry_meta-analysis; 41467_2025_64659_MOESM3_ESM.xlsx-SD31-Unnamed_1
Genes (116): ACCSL, APEH, ARHGEF19, ATP6V1F, BACH1, BAG3, BOD1, C1orf185, CALU, CAMK2G, CAMKV, CAND2, CCDC136, CCDC178, CDC25C, CDC27, CDK6, CDKN1A, CDKN2B, CHCHD1, CHCHD10, CIB4, CLCNKA, CPEB4, CPLANE2, CPNE5, CYTH1, DAO, DDI2, DERL3, DNAJC18, DPH1, DRICH1, ECSCR, EFCAB13, EGR1, ETF1, FLNC, GALNT6, HDGFL1, HEATR5B, HLA-B, HLA-DQA1, HLA-DRB5, HMGA1, HNRNPA0, HSD17B12, HSPA9, HSPB7, INPP5F, IRAK1BP1, IRX3, KCTD20, KPNB1, LCN1, MAP3K7CL, MATR3, MLIP, MMP11, MMP2, MTAP, MYH11, MYL4, MYOT, NDST2, NDUFB9, NPC1, NR3C1, OBP2B, P4HA1, PAIP2, PKD2L2, POFUT4, PRDX3, PROB1, QSOX2, RAB44, RALGDS, RMC1, RPH3A, RPS10, SEC24C, SLC23A1, SLC2A11, SLC39A12, SLC66A3, SLC6A6, SMARCB1, SMG6, SPATA24, SPATS2L, SPEN, SRR, STRN, SURF6, SWSAP1, SYN2, SYNPO2L, TAS2R19, TIAL1, TLCD2, TMEM40, TSR1, TTC39A, TTN, UBE2D2, UQCRHL, USP36, USP54, WNT8A, ZBTB17, ZFP1, ZNF384, ZNF397, ZNF70, ZSWIM8

Column: 41467_2025_64659_MOESM3_ESM.xlsx-SD32-Unnamed_6
Genes (48): AGPAT2, AQP5, ASXL3, BAG3, C2orf69, CAMSAP1, CANT1, CARD9, CASZ1, CEL, CELA2A, CHCHD10, DMPK, DNM2, DOCK6, ERCC1, ERCC2, FLNC, GOSR2, GPD1, KCNT1, LDLR, MAPKAPK5, MC4R, MYL2, MYL4, MYMK, MYOT, NCF1, NOTCH1, PPARG, PPP1R13L, PTPN11, RAF1, SERPINF1, SMARCA4, SMARCB1, SMARCD1, SPEN, STING1, SURF1, TCAP, TMEM43, TNPO3, TSC1, TTN, VCL, WASHC5

Column: 41467_2025_64659_MOESM3_ESM.xlsx-SD33-Supplementary_Data_33_Cardiovascular_phenotypes_in_knockout_mice_the_cross-ancestry_meta-analysis
Genes (117): ACAD10, AKTIP, ALDH2, ANKIB1, ATP8B1, ATXN2, BACH1, BAG3, C1QTNF1, CACFD1, CACNA1D, CARM1, CASZ1, CCBE1, CCL26, CDK12, CDK6, CDKN1A, CDKN2A, CDKN2B, CDKN2C, CHCHD10, CLCNKA, CPLANE2, CRIM1, DDI2, DIP2B, DMPK, DNM2, DPH1, DTNA, ECSCR, EDNRA, EGFL7, ELOVL6, EPS15, ERBB2, ERCC1, FAF1, FLNC, FTO, GIPR, GLCE, GRK5, GTF2I, GTF2IRD1, HDGFL1, HIP1, HSPB7, INPP5E, INPP5F, IRX3, ITGB3, KLHL3, LDLR, LHX3, LIMA1, LTN1, MATR3, MITF, MMP11, MTAP, MTSS1, MYOZ1, NCF1, NDUFB9, NEDD4L, NME5, NOL4, NPC1, OBP2B, PAIP2, PGD, PHIP, PITX2, PKD2L2, PNMT, PPARG, PPP3CB, PRAME, PRDX3, PRKD3, PRL, PROM1, PTPN11, RAF1, RBL2, RGS10, ROCK2, RPGRIP1L, SERPINF1, SLC22A3, SLC6A6, SMARCA4, SMARCB1, SPATA24, SPEN, SQLE, SRR, SRSF3, STARD3, STING1, STRN, SURF1, SURF4, TBX3, TCAP, THRA, TIAL1, TMEM18, TTC39A, TTN, USP36, USP54, VCL, XPC, ZFHX3

Column: 41467_2025_64659_MOESM3_ESM.xlsx-SD33-Unnamed_1
Genes (118): ACAD10, AKTIP, ALDH2, ANKIB1, ATP8B1, ATXN2, BACH1, BAG3, C1QTNF1, CACFD1, CACNA1D, CARM1, CASZ1, CCBE1, CCL26, CDK12, CDK6, CDKN1A, CDKN2A, CDKN2B, CDKN2C, CHCHD10, CLCNKA, CPLANE2, CRIM1, DDI2, DIP2B, DMPK, DNM2, DPH1, DTNA, ECSCR, EDNRA, EGFL7, ELOVL6, EPS15, ERBB2, ERCC1, FAF1, FLNC, FTO, GIPR, GLCE, GRK5, GTF2I, GTF2IRD1, HDGFL1, HIP1, HSPB7, IGL, INPP5E, INPP5F, IRX3, ITGB3, KLHL3, LDLR, LHX3, LIMA1, LTN1, MATR3, MITF, MMP11, MTAP, MTSS1, MYOZ1, NCF1, NDUFB9, NEDD4L, NME5, NOL4, NPC1, OBP2B, PAIP2, PGD, PHIP, PITX2, PKD2L2, PNMT, PPARG, PPP3CB, PRAME, PRDX3, PRKD3, PRL, PROM1, PTPN11, RAF1, RBL2, RGS10, ROCK2, RPGRIP1L, SERPINF1, SLC22A3, SLC6A6, SMARCA4, SMARCB1, SPATA24, SPEN, SQLE, SRR, SRSF3, STARD3, STING1, STRN, SURF1, SURF4, TBX3, TCAP, THRA, TIAL1, TMEM18, TTC39A, TTN, USP36, USP54, VCL, XPC, ZFHX3

Column: 41467_2025_64659_MOESM3_ESM.xlsx-SD34-Supplementary_Data_34_Top_two_genes_in_locus_prioritized_with_PoPs_in_the_cross-ancestry_meta-analysis
Genes (125): ACAD10, AKTIP, ANKIB1, ARHGEF5, ASXL3, ATP8B1, BAG3, BPTF, BZW1, C1QTNF1, CABLES1, CACNA1D, CAMK2G, CAND2, CASZ1, CCBE1, CCDC136, CCDC141, CCL26, CDC37, CDK6, CDKN1A, CDKN2A, CDKN2B, CDKN2C, CHCHD10, CHD9, CHDH, CLCNKA, COX14, CRIM1, CXXC5, DERL3, DFFA, DTNA, E2F6, EDNRA, EFCAB13, EGFL7, ENPEP, EPS15, ERCC1, FAF1, FBXL20, FGFBP2, FRMD4B, FTO, GFOD1, GLCE, GNPDA2, GRK5, GTF2IRD1, HDGFL1, HIP1, HNRNPA0, HSPB7, INPP5E, IQSEC1, IRAK1BP1, KCTD20, KLHL3, KPNA2, LPA, MAP3K7CL, MAPRE2, MCMBP, MED22, MITF, MTAP, MTSS1, MZB1, NCKAP5L, NEDD4L, NFIA, NOL4, NUP210, OSBPL7, PATJ, PDE3A, PEX14, PGD, PHACTR1, PHIP, PIM1, PITX2, PMAIP1, PRAME, PRKD3, PRL, PROM1, RAF1, RALGDS, RBL2, RBM28, RGS10, ROCK2, RPLP1, SERPINF1, SH2B3, SH3YL1, SLC22A3, SLC25A34, SLC35D4, SLC44A2, SMG6, SPATS2L, SQLE, SRSF3, STRN, SYMPK, TBX3, THRA, TM2D1, TMEM18, TMEM184C, TMEM43, TPK1, TTC39A, TTN, USP36, VCL, XPC, YIPF7, ZBTB17, ZFHX3

Column: 41467_2025_64659_MOESM3_ESM.xlsx-SD34-Unnamed_1
Genes (127): ACAD10, AKTIP, ANKIB1, ARHGEF5, ASXL3, ATP8B1, BAG3, BPTF, BZW1, C1QTNF1, CABLES1, CACNA1D, CAMK2G, CAND2, CASZ1, CCBE1, CCDC136, CCDC141, CCL26, CDC37, CDK6, CDKN1A, CDKN2A, CDKN2B, CDKN2C, CHCHD10, CHD9, CHDH, CLCNKA, COX14, CRIM1, CXXC5, DERL3, DFFA, DTNA, E2F6, EDNRA, EFCAB13, EGFL7, ENPEP, EPS15, ERCC1, FAF1, FBXL20, FGFBP2, FRMD4B, FTO, GFOD1, GLCE, GNPDA2, GRK5, GTF2I, GTF2IRD1, HDGFL1, HIP1, HNRNPA0, HSPB7, INPP5E, IQSEC1, IRAK1BP1, KCTD20, KLHL3, KPNA2, LPA, MAP3K7CL, MAPRE2, MCMBP, MED22, MITF, MTAP, MTSS1, MZB1, NCKAP5L, NEDD4L, NFIA, NOL4, NUP210, OSBPL7, PATJ, PDE3A, PEX14, PGD, PHACTR1, PHIP, PIM1, PITX2, PMAIP1, PRAME, PRKD3, PRL, PROM1, RAF1, RALGDS, RBL2, RBM28, RGS10, ROCK2, RPLP1, SERPINF1, SH2B3, SH3YL1, SLC22A3, SLC25A34, SLC35D4, SLC44A2, SMG6, SPATS2L, SQLE, SRSF3, STRN, SYMPK, TBX3, THRA, TM2D1, TMEM18, TMEM184C, TMEM43, TPK1, TTC39A, TTN, USP36, VCL, XPC, YIPF7, ZBTB17, ZFHX3, ZNF280B
